Paper: PMC11594099
Gene lists read by software from the paper's tables and supplementary files (Rummagene). Names were converted to human gene symbols, whatever the organism studied; row order is not kept.

Column: ijms-25-11954.nxml-Table_1-Gene
Genes (10): ALK, ATM, BRAF, EGFR, ERBB2, KEAP1, KRAS, MET, NF1, TP53
